Paper: PMC7653455
Source: Rummagene, which extracts columns of genes from supplementary tables. Genes are given as human symbols even where the study used another organism, and not in the table's order.

Column: 13040_2020_Article_229.nxml--Gene_Symbol
Caption: In this study, a total of **2**  The information on potential targets of ephedra-bitter almond against COVID-19MYCNCF1NCOA1NCOA2NFE2L2NFKBIANOS2NOS3NQO1NR1I2NR3C2NUF2ODC1PARP1PCNAPGRPIM1PLATPLAUPON1PORPPARAPPARDPPARGPRKCAPRKCBPSMD3PTGER3PTGS2RB1RELARUNX1T1RUNX2RXRASCN5ASELESERPINE1SLC2A4SLC6A2SLC6A3SLC6A4SOAT1SOD1SPP1SREBF1STAT1TGFB1THBDTNFTOP1TOP2ATP53TYRUGT1A8VCAM1VEGFAXDHXIAP
Genes (60): ADCY2 CYP19A1 CLDN4 CYP3A4 CRP BCL2 AHSA1 CHRNA2 ADRB2 COL1A1 CXCL8 CDK1 APOB ADRA2A CHEK2 DRD2 CDK2 BCL2L1 CAV1 DPP4 CDK4 CTSD CYP1B1 CAT CHUK CCNA2 CDKN1A CXCL2 CASP7 CASP3 BAD DRD3 ACACA CASP9 AKT1 BEX2 DRD1 CCND1 ABAT ACHE BAX CTRB1 CXCL10 CCL2 CYP1A1 COL3A1 ALOX5 AHR ADIPOQ CHEK1 CYP1A2 CA2 CASP8 CCNB1 DGAT2 AR ABCG2 ABCC1 CD40LG BIRC5

Column: 13040_2020_Article_229.nxml--Gene_Symbol_1
Genes (60): HSP90AA1 IGF2 MMP9 GSTP1 EGF IL1B HMOX1 KCNH2 IL4 E2F2 IL2 MAP2 ELK1 MAPK8 MAPK3 ERBB2 GSR FOS INSR DUOX2 FASN HSPA5 HK2 ERBB3 IL1A F3 JUN MGAM IRF1 IL6 IKBKB GSTM1 MMP1 MAPK1 IL10 IGFBP3 ESR1 HSPB1 GSK3B ICAM1 IFNG GJA1 HSF1 LDLR MAPK14 MET MAOB EGFR ESR2 MAOA MDM2 MTTP KDR HIF1A HMGCR E2F1 MCL1 MMP2 MPO MMP3

Column: 13040_2020_Article_229.nxml--Gene_Symbol_2
Genes (58): SCN5A RUNX1T1 PPARD PPARA SERPINE1 TYR SOAT1 NR3C2 TOP2A XDH TP53 ODC1 STAT1 PTGS2 XIAP NCF1 PLAU TOP1 PIM1 NUF2 VEGFA SLC6A4 PARP1 THBD TNF NFKBIA PLAT PPARG NFE2L2 PGR RXRA RELA PTGER3 NQO1 NOS3 TGFB1 SOD1 VCAM1 SELE PCNA MYC PSMD3 NCOA2 SPP1 NCOA1 RB1 NOS2 SREBF1 RUNX2 PON1 PRKCB NR1I2 POR SLC6A3 PRKCA UGT1A8 SLC2A4 SLC6A2

Column: 13040_2020_229_MOESM1_ESM.docx-1-Gene_Symbol
Caption: BC values of compound nodes and target nodes were shown in Supplementary Material Table **S1**  Additional file 1: Table S1. Basic information and network topology parameter values of 47 potentially active compounds obtained by ADME screening. Table S2. The information and network topology parameter values of 178 potential targets of ephedra-bitter almond against COVID-19. Table S3. GO enrichment analysis. Table S4. KEGG enrichment analysis
Genes (178): PPARD MYC PON1 BAX PTGER3 PPARA IL10 NQO1 SLC6A3 CA2 ADRB2 RB1 HK2 CDK1 BCL2 MAOB CASP7 RXRA PARP1 CDKN1A CAT SCN5A HMOX1 TOP2A PPARG HSP90AA1 EGF CCL2 COL1A1 CYP1A1 CHEK1 IL1A AKT1 E2F1 INSR APOB ODC1 CAV1 ERBB2 MTTP HIF1A CASP8 IKBKB DRD3 CASP9 IFNG IL2 MET E2F2 CASP3 SOAT1 IL1B ADRA2A ESR1 F3 GSTM1 TYR ADCY2 ERBB3 BAD PGR TP53 DUOX2 AHR CXCL2 RELA CCNA2 ADIPOQ CHRNA2 MMP3 PIM1 PLAT KDR NCOA2 NOS2 EGFR DGAT2 ALOX5 DRD2 THBD BEX2 FOS CHUK JUN PLAU ACHE CYP3A4 CTRB1 IL4 SPP1 TNF CYP1B1 KCNH2 HSPA5 MMP2 MAP2 FASN NR1I2 SOD1 MMP1 CXCL8 GSK3B CYP19A1 CDK2 NOS3 PRKCA MMP9 IL6 CLDN4 CCND1 DPP4 MAPK8 HMGCR NR3C2 MPO GSR CDK4 TGFB1 VCAM1 XIAP MCL1 NUF2 CRP MGAM ABAT CHEK2 ELK1 SLC2A4 XDH IGF2 TOP1 PCNA UGT1A8 MDM2 IGFBP3 SLC6A2 BIRC5 MAOA CYP1A2 IRF1 GSTP1 AR ABCC1 NCF1 MAPK3 SREBF1 ESR2 RUNX2 MAPK1 ACACA GJA1 PSMD3 LDLR NFE2L2 PTGS2 VEGFA AHSA1 CTSD NCOA1 RUNX1T1 SERPINE1 PRKCB CD40LG SLC6A4 STAT1 CCNB1 MAPK14 ABCG2 BCL2L1 DRD1 SELE ICAM1 NFKBIA CXCL10 HSF1 HSPB1 COL3A1 POR
